Gene lists read by software from the paper's tables and supplementary files (Rummagene). Names were converted to human gene symbols, whatever the organism studied; row order is not kept.

Genes (6): F11R, HTRA4, ANAPC16, ADAM19, MED18, SNX5
Column: 42003_2022_4338_MOESM14_ESM.csv--Gene_Name
Caption: accompanying REEs in postimplantation stages (Fig. 3b). Although scarce, several REE-targeted genes (Supplementary Data **10)**  Supplementary Data 10

Genes (1994): ZBTB40, TRIM61, CCDC57, TSC1, ZFPM2, CCDC32, ZNF461, MAT2A, RITA1, ZNF593, TAF13, ZNF583, YAE1, CAMTA2, PROS1, RLF, RPS15A, SRSF7, TTC1, SNRNP200, RNF4, LYST, KCTD13, ALDOA, TMF1, BAP1, HSD11B1L, TBCE, NUDCD1, RAB9A, TCTN1, ZNF600, PTPMT1, ELAVL1, STAT1, TRERF1, DTL, ELAC2, SLC25A14, REV1, CCT3, SCO2, DDX49, DEDD, PLXNB2, MAP4, DLD, FLVCR2, MMP24OS, HPRT1, CDKL1, BUB1B, NUDT7, ASAP1, KIAA0586, HAX1, ATP6V1D, TFB1M, SAAL1, ADGRG1, FBXL12, KLHL7, DTD1, ATG12, PWWP2A, PMM2, ZNF169, DAG1, HELZ, TXNDC15, NEBL, MMP9, ZSCAN21, HEXIM1, ZNF879, SPAG1, NSRP1, POLG2, NDUFA1, ABCE1, C11orf24, MCFD2, BCS1L, MCAM, CCDC90B, ECT2, PRC1, KLHL23, NDUFB2, TVP23C, ZNF165, ZNF616, DCLRE1C, PRKCSH, GRHL1, BCCIP, EIF3E, ITCH, AGK, GSDME, DUSP3, CAPG, YIF1B, CCAR1, NOP2, TMEM43, GAMT, MPHOSPH10, SIN3B, IPO9, WIPF1, RIOK2, RFXANK, USP45, RPL26L1, RANBP9, TPX2, TBCB, ZNF785, GVQW3, CHLSN, FBXO46, TFIP11, ZNF445, UGDH, AP1S3, PDS5A, RNASEL, ARL4D, GPR19, HYKK, ELOVL1, SLC60A2, NSMCE2, PPP2R5C, TOR2A, HEATR6, NAP1L1, EEF1D, SPART, CRCP, NPLOC4, MYNN, GRTP1, ZNF793, REXO5, COLGALT1, RALBP1, C6orf141, EEF1E1, PBK, ZNF836, DDX17, RHOA, ENTPD1, RIOX1, PDE6B, CNOT4, THG1L, ZNF772, ITGB3BP, BECN1, RFK, DCP1A, UBE2O, NODAL, C3orf52, DR1, MARVELD3, PPP2R1A, PRIM2, UBTF, TLK1, ZNF700, CYSTM1, ZNHIT1, SHOC2, LAPTM4B, C12orf43, BCAS4, SCN1A, KDM2A, RNASE1, CD82, SPINT1, LRRC47, METTL3, ATP6V1E1, BOD1L1, TRIM59, PTRHD1, CTSB, CHD6, PCTP, NCOA6, CPEB2, MGAT2, DDX19A, ZBTB21, ERCC1, TMEM230, ZNF429, KIAA2012, MPDZ, HARBI1, ARMH4, TPRKB, CNPY3, CENPS-CORT, LNX1, MAN1B1, IZUMO1R, C21orf58, ZSCAN30, UCHL5, SWAP70, R3HDM4, ATXN7L3B, DMAC2L, TAF1D, PNRC1, RPL39, JAM2, ZNF611, CSTF3, TSTD1, PHKG2, CCNYL1, EPS8, SORT1, ZNF493, AKAP13, RPL27A, OPN3, TUBGCP2, CCBE1, NHP2, EXOC3, C9orf78, ZSWIM7, ZNF208, FASTKD4, OCEL1, GRIA4, ZNF609, LLGL2, HEY2, MARCHF7, CLIP1, USP31, MAGT1, MAPKAP1, ZNF486, INIP, NLGN4X, FYRD1, DRC3, CACNA1D, ZNF655, NFYA, DYNC1LI2, MKRN1, DAZAP2, NUDT1, RARS2, VAPB, RFC2, CREBRF, NR4A1, UACA, PLEKHA5, RBBP6, SLC3A2, CHIC2, EIF3I, VAV1, SCLT1, SPIN1, KIAA1217, DRC8, SIGLEC10, NTN4, OR7E24, CNN1, LONP1, PLTP, TAMM41, ZNF263, ZBTB3, MDH2, RETREG3, ADAMTSL5, ZNF506, TNRC6A, ZNF597, SPECC1L, FANCL, PYM1, GBGT1, ZNF570, TTLL3, MROH1, RSPH3, DISC1, MEIS3, POLA1, ZNF649, HDLBP, F2RL2, ZNF662, APEX2, AAK1, ALG9, LAMC1, TMEM92, GPRC5B, PTPRG, SUGP2, CREBBP, RBMS2, GM2A, MYL6B, CYP19A1, ZCCHC10, SLC50A1, TRIM11, EPG5, ELP2, RNF215, RTF1, CDC40, GATA2, NRIP1, ZNF852, SYNE2, SNRPD1, DIAPH3, GPR160, ZNF527, EEF1AKMT4, MED13L, KDM6A, TFB2M, LRRC8C, KIN, NDUFAF7, AGO2, ZBTB37, TUBGCP5, GOLGB1, ARL16, SLC66A3, FADS1, CNPY2, RRM1, SMAD2, ARMC9, SMG1, DYRK1A, SLC12A2, C9orf85, FDFT1, RXYLT1, RPUSD3, CCDC14, SHMT2, LYRM2, MRPL1, NDUFB1, LUC7L3, ELF1, MVB12A, OGFOD1, HOOK2, DNAJA1, BNIP3, STPG1, ENAH, PDZD7, TCP1, NCAPH, PANK2, DIPK1B, NKIRAS2, RNF44, TTI2, CCAR2, CEBPZ, P3H4, BAG3, BORCS8, PSMA7, ABL2, ZBTB1, CSNK2A1, CERS4, MACF1, TMEM115, TMEM209, SIK3, C15orf40, CDCA2, MRM3, APTX, DTD2, ZNF140, GLI1, MYG1, MANSC1, CENPS, LRRC61, MED1, NR2C2AP, SLC7A7, LAMA5, MAP3K8, ZNF431, TEKT2, VSNL1, ARHGAP8, RHNO1, MMUT, GPS1, LRRC8A, CENPL, ZNF91, KNSTRN, UBAP1, CHRNB4, MTERF3, RWDD2B, FBXO30, NME6, POU2F1, EPHB1, FLAD1, BPNT1, FUCA2, RBIS, LRRC4, FERMT2, MDM4, C6orf132, FASTKD5, PDHA1, CDCA3, FAM222B, PMS1, SSH2, BTG3, DDX60L, SMIM14, P2RY12, KLF10, CD2BP2, C18orf54, NUP62, CBL, DHODH, AMPD2, GPR78, RBM5, EEPD1, LHB, GPR171, LMO7, PVR, RANGAP1, FMC1, ZNF343, LTBP3, CTSS, ACTMAP, ATL1, ZAR1, AK1, TRIM60, UBE2B, SCML2, WNT10B, SARS2, NDC80, ZNHIT2, RSRC2, UCKL1, MRPS2, MED13, WDR47, GJC1, PMM1, RPL35A, RMND1, CTCFL, PSAP, TNC, RRS1, KCNRG, FLNA, RAPGEF1, NPHP3, ZNF93, SHOC1, MMACHC, NGLY1, STEEP1, RAD51C, CALD1, RAB8A, REL, PPIL3, AAAS, TRIM6, C9orf153, ZNF713, LAMB1, DDX28, POLR3C, ANXA7, NLRP12, LGALS3, NEIL1, SPMIP5, KIF22, BCAT1, IBTK, TRAK1, MAD2L1BP, ZBED6, ZNF106, CIRSR, BLCAP, ATP6V1F, RCCD1, CAPN11, HNRNPUL1, SCAP, SLC33A1, FBXO27, AS3MT, AKAP1, TP63, UBL7, GLRX2, PFN1, ZDHHC17, ZNF622, ATP11B, MOK, FXR2, ZNF738, EIF3L, AZI2, ZFP37, NCAPG2, MATK, DFFB, SEC31A, GATC, TERF2IP, USP54, SHLD1, ZNF829, ALDH4A1, SEPTIN1, PIGS, ATL2, ZFYVE16, PSD, SMG7, BRCA1, RAP1B, DGKD, ZZEF1, FGD6, NDST2, SCO1, MVD, IFT122, ZSCAN2, COA8, NPC1, ETV6, HELQ, ZNF101, CEACAM1, WDR6, JPT1, PPRC1, RC3H1, USP6NL, USP3, ZNF621, DHFR, ALDH7A1, FBXL18, TCEANC2, UBE2S, YY1, CSNK1D, POLR2B, DPH2, FAM219B, TOP6BL, STOM, AP1S1, S100PBP, C3orf49, DCAF5, RGL3, GIGYF2, SSR1, DNAJB9, SLC36A2, RBM15, CMC2, GLIPR1, PLA2G15, CSGALNACT1, SLC27A6, STARD3NL, ZNHIT3, ITGB1, OLFML1, KRR1, ZNF30, IGF2R, MRPS25, NDRG3, HBP1, ARL6IP4, ZNF410, PPT1, CLEC4C, AHSA1, DNASE2, SETDB1, MED28, KATNA1, VPS53, ASTE1, FIRRM, CEP57L1, OTUD4, UBA1, KCNN2, PPP1R16A, GNPTAB, ANKHD1, HARS1, GPSM2, CARNMT1, HYAL4, DCAF4L1, PIP5K1B, MLH1, KCTD3, GFM1, KNL1, ENSA, AUNIP, SLC6A16, SDF2, TTC7A, ZNF100, RABGAP1L, CASP8AP2, ZNF747, GCAT, KIF1B, SMIM12, TRIM5, ING5, UBE2Q2, ZNF296, NOCT, STK26, TSN, LRRC75A, SMIM7, DEGS1, CDK13, UTP20, VRK2, PNPO, SAMHD1, RHBDD3, ZNF408, CHN2, AJUBA, ADCY3, NLE1, HTD2, TMUB2, MAP3K7CL, XBP1, SYNJ1, ZDHHC20, LRP6, SORL1, ANK3, ATP10D, G2E3, DAW1, CAPS, TINCR, DIO2, ABRAXAS1, TSC22D2, YY2, GDPD2, HERC4, ZNF85, UBE2J2, FZD10, CENPI, DNAH12, FSAF1, MTRFR, VGLL4, GPR22, MRPS30, PTK2, CSAD, PDLIM5, FAAP24, ANKLE1, NMNAT1, ARHGAP35, SBNO1, JMJD1C, NUCLEOLIN, LIAS, SHC1, TRAM1, ATXN2, CNOT1, MTO1, IFT52, RBM39, LRRC37B, MTRF1, FKRP, ALS2, DFFA, SPG7, POLR2A, SUMO1, ARHGAP1, ATL3, ZNF114, RFX5, STXBP5, HILPDA, EXOSC9, DUSP11, DHX36, AP3B2, RBM19, ARMC6, RHAG, COX10, MEAK7, ZNF530, ZNF257, CLASP2, EMC1, BARD1, RHOC, TCEANC, ZNF614, ZNF397, ZNF816, VCAN, SPINDOC, COLEC12, MYADM, NOPCHAP1, TMCC1, CHD9, IPO5, PSMD8, TROAP, AEBP2, COQ7, FAM151B, FOSB, EIF2AK4, ADAT1, PUS3, SEPTIN6, DYNC1H1, PSENEN, MREG, ZNF215, SPCS2, FBXO17, MVP, BANP, FAM120AOS, GPX3, PSMA4, EXOSC8, BCL7B, B4GALT3, SLC2A8, CLASP1, EDEM2, ACTR6, MRGPRX1, MRPL49, TMEM79, SEPSECS, XRN1, CLTC, TRIM6-TRIM34, LARP7, SLC1A6, IER2, TIMM50, CTSA, MAPRE2, CPHXL, CHMP1B, NKTR, BEST4, THOC6, RPL23, CATSPERG, TOR1A, VPS13B, PAFAH1B2, CYB561A3, RBM23, KLC1, LEO1, ZNF430, TEFM, UNG, PCCB, CC2D2A, NKRF, DHDDS, SYTL2, AAMDC, PIK3C3, TMEM61, LDLR, DNMBP, CASP6, MMADHC, PLEKHB2, RPP14, WDR73, PGM1, SLC4A1AP, ZNF519, CD274, PRRG1, ZSCAN32, QPRT, SLC3A1, MAN2A1, CAMSAP2, PHACTR4, ERG28, TBC1D17, TMEM33, NOM1, SGO2, ZNF266, NRG4, ARSB, GNB2, KIF13A, USP14, ATP6V0A2, SMC4, OVOL1, ARHGAP11A, ELOVL5, AFAP1, UQCC5, ARHGAP26, MED4, SHE, FAM169A, PHKB, EIF2S3, PRKN, CD320, CHKB, C22orf39, ARHGEF39, XYLT1, ZNF791, L3MBTL2, UBA52, HADHB, CRYAB, FMN1, CHM, ZMYM5, GPBP1, CAMK1D, RASA1, IGHMBP2, EMC6, IFNAR1, TMEM258, ZNF880, USP34, GJA5, FKBP11, ZNF217, ZRSR2, ZNF160, SLC35A2, SCAMP2, ZNF675, SNX22, BMP4, NMD3, PIGH, CBFA2T2, ZNF34, WDR53, CSDC2, PRR16, FAM177A1, ERP29, JMJD6, DCAF16, ZNF557, TRAPPC8, UBE3A, HELLS, SF3B1, MYC, ZFHX2, PHC3, TRIP12, C11orf52, SELENOP, UHRF2, ACTG1, ZNF146, TYK2, DPP4, ZNF850, GGCX, SNF8, CSRNP1, TMEM67, UGP2, CNBD1, RBM12, TMEM68, ARF1, LRRTM4, ERC1, ACSS2, GSE1, C2orf15, FLNC, AMOTL2, PRMT2IP, ARID2, TRIB3, SLC7A3, RPS6KL1, SLC39A11, ANKMY2, CYB5R5, SLC12A8, MSH6, MEI4, SNX11, SPATA7, FLNB, HIVEP1, FBXW11, ZNF468, RACK1, KDM5B, SUCLG1, GUCD1, EIF2AK2, WDR45, OPA1, TIMP2, CINP, SPNS1, MCM4, SPRYD7, IFT25, SF3B6, DUSP18, BIRC6, THRA, KLHL2, VPS33A, GDPD1, TAF1B, PATJ, GK5, RCE1, TCTN3, HES6, FNBP4, ZFAND6, NOS3, HENMT1, TOM1L1, NR5A2, TRIM65, IL6R, MINDY1, CEP95, SH3BP2, SRFBP1, KMT2D, KMT2E, CALM2, EMG1, PTPN13, NEMF, PREB, PAIP2, ATP8B3, ACOX1, LARGE1, RHOT1, MORF4L2, ALG2, SLC5A11, SYNE1, ANKHD1-EIF4EBP3, DDX43, GMPR2, MRPL34, DNAAF1, AMN1, ZNF232, DMXL1, HSPA2, DSG2, B3GALNT2, WDR83, ILF2, CHST12, CRBN, SMPD2, CUL4A, TOMM7, UTRN, TBC1D22A, TKT, NUBP2, RPP30, KANK2, DBR1, SVEP1, XRCC5, GUF1, GALNT11, LRWD1, CBY1, ZNF677, NUSAP1, SOAT1, PELO, IL6, HCCS, ZNF544, CYP20A1, UBA3, COPS7B, GPR50, SUGT1, FAHD1, ZNF696, CCDC107, ARMCX3, TMSB15B, WDR31, JADE1, CHMP2B, MAPDA, ZNF684, TRMT1, IMPA2, ATOSA, MYO18A, UTY, UBXN4, DDR2, SRP14, ITPRIP, ZNF586, PRKAR2A, SLTM, NCOA4, RBM4, MLLT3, LMBRD1, CENPO, PARS2, LPIN2, NOTCH3, COG3, PDHX, SMPD1, GLE1, ZNF195, IFT22, MED15, DTNB, ANKDD1A, POMZP3, SYNJ2, SRSF8, GGT5, BRMS1, GFAP, ZNF14, CHEK2, CENPK, SDHC, NHSL1, PPP3CA, BRI3BP, SNRPD2, PPP1R12A, HIF3A, VPS51, SCAI, ZNF32, RMDN3, SLC39A8, COPS4, CLSPN, RINT1, SLC7A4, SPHK1, SLC30A7, COA1, PNPLA2, SND1, GRHPR, SLC24A1, ADCY9, SLC30A5, PROSER3, ATP5MF-PTCD1, ZNF670, CCNI, LCOR, KLC3, RAF1, ZNF567, RAB11FIP1, IFT74, POLR1C, ENPEP, PGPEP1, NSMCE4A, NKIRAS1, ZNF560, NCSTN, INO80C, ZNF320, UBXN2A, FBLIM1, SIGLEC11, FBXL14, MITD1, RMC1, CETN2, HYCC1, MAP3K20, EOGT, CPM, NCEH1, GNE, SRP9, DNAH2, TUBB3, PGAP1, UBE2W, DNAJC21, KCTD6, ALDH3A2, SART3, TNFRSF12A, NANOS1, GGT6, HHLA2, CD55, PABIR3, PUS1, ZNF546, SCAPER, GARIN2, OSBPL1A, SUCLA2, ZNF875, ANKRD54, GAPVD1, COG8, LRRFIP2, ARCN1, DYNC1LI1, HIF1A, ZNF665, MRPS16, SPAG7, ANLN, VAV3, H6PD, RBM48, MCPH1, ZNF292, COL1A2, SLC19A1, YIPF3, RAB11FIP2, POLR3E, SPG11, MPG, DLGAP5, C11orf58, SUPV3L1, PAWR, NAXE, MEIS2, RPL7L1, PPP4R2, ATP13A3, HTATSF1, MAN1A2, TCTA, TAF8, RNF113A, DOCK4, CD59, ZNF490, VPS35, TMT1A, TUBB4A, CHRNA3, ABCC5, CIC, RAB3B, TRIM54, GLB1L, P4HB, FUT2, FTSJ3, ABHD12, CNN2, ANKRD40CL, MTHFD2, STYX, ABHD8, RBM17, ZWILCH, PIGN, ANKZF1, LSM1, USP47, MGAT5B, BUB1, ADAM17, RWDD2A, ATXN3, ERBB2, DENR, SEPTIN7, CCPG1, KCTD20, METAP2, HAUS3, TANK, WDR27, PRDM14, TCF7, NOL9, ICA1L, CDC123, DNM1, CSRP1, WDR48, POLH, CCDC30, DOC2A, DYNC2I2, NPIPB5, MPHOSPH8, PEX13, ZNF814, CTDSPL2, ISG15, GIT1, RIC8A, AKAP12, RERGL, P2RX4, TMEM14B, ANAPC11, PNP, ZNF667, MTFMT, ASB3, GLG1, CPSF4, NANOGNB, XIAP, RRP1, QTRT1, KLHL8, TOMM34, EMC3, KLHDC2, PRPSAP2, POLK, GBF1, SERPINB6, POLR3G, BABAM1, NF1, MCM2, HSD17B7, ABHD2, METTL5, TNPO1, KDM3B, IFT20, SMIM18, MTA1, ZNF750, CALCOCO2, DHFR2, CALCOCO1, CWF19L2, TCTN2, PRCC, COPS3, AP3B1, ZNF236, REEP5, VPS28, PNPT1, IRGM, SLMAP, GREB1L, PRUNE1, CCNI2, HIF1AN, FAM228A, DNAJC14, RAD51, ARHGAP9, DNMT1, ZNF331, ETFA, ZNF74, ZBTB5, DAPK2, SETD1B, CGRRF1, ZNF3, PRIM1, OSGEPL1, LRRC7, PCDH15, FOXJ3, H3C8, CDIN1, ZNF226, PEMT, NT5C, UBQLN1, MED6, E4F1, NVL, TMOD3, ZNF672, MCEE, THOC3, PIGX, CLIP3, ZNF765, GNA11, ZNF776, MRPL24, TSLIG1, PAX9, SRSF1, NUP214, MFSD8, MRPS34, CBFB, EPS15, KLRD1, TRMT61B, AKAP9, SMARCA2, FTO, CHTF18, EID2B, TSPYL4, AIMP2, PFDN5, TRIM34, ZEB1, CHN1, USP29, HNRNPC, ARPC1B, MPST, CNTRL, ARFGEF2, ANKS1A, KLHL24, SGK3, GEMIN4, XPO6, MYBBP1A, TRIM71, IARS2, PCDH7, HEXA, CXXC5, RAB6B, SPG21, RREB1, ZNF589, ZNF28, MPP1, WIPI1, ZNF17, ZNF714, C21orf91, CEP85, SIPA1L1, MCM3, GABPB2, PYGB, SPRED2, GINS3, ZNF83, SUPT3H, TMEM120B, A2ML1, CTNNBL1, ECI2, TMEM38A, CLCN5, ZNF669, DNAJC5G, RNFT2, FBXW9, C2orf80, PSMC3, TEX19, ABCC4, ZNF180, SMPD4, ALG14, ZNF57, ACP5, WDR62, PKP3, ZBTB24, ZNF573, CCNT2, ZBTB45, SLC4A8, FCGRT, CPSF6, NARF, MED26, CDH1, BTG1, RBM3, GINM1, SARAF, PTCD1, ACKR2, MICU1, NFYC, E2F1, NRIP3, CEP89, EFHC1, ZNF587, XCR1, TXNDC5, BIRC5, MSH2, C17orf67, STAT2, OGT, REV3L, MSMO1, TPM4, SLC35A3, NEK8, NEK5, ETF1, CHID1, COMMD2, PDLIM1, ENG, MLH3, SLX4, CREB1, GFOD2, PCIF1, RPE, ZNF70, TAB2, RAB2B, GGA1, DLG1, WNK1, CNPY4, AKTIP, BRDT, CYP4F3, PSTK, ALG11, SLC30A6, APOA1, CYTH2, RFFL, SRD5A3, KIF23, ARID1A, PLPP5, ANKRD12, DDIAS, MRPL20, MDM2, TLCD1, KLF5, USP39, XRCC2, GLRX3, WSB1, C1QBP, METTL2B, RANBP3, KASH5, ING3, WAPL, TEK, RPP38, TOR1AIP1, CENPF, VPS50, ZMYM1, SELENON, TONSL, ATF7IP2, LRRC8E, SALL4, ZNF66, ETNK1, PPP6R3, SEC61A1, SUMF2, B3GALNT1, COX17, FLYWCH2, EMC10, PPP1R13B, FEM1B, MICOS10, PSMB5, RSL1D1, BAMBI, VRTN, TERB2, ZBTB8A, HECTD1, FAM3A, ESRRG, ATP7A, DYM, BRD4, ZNF644, TRIM28, WLS, CALU, PODXL, SAR1A, CEP76, KLHL20, KDM4C, GAB2, GPX2, ZNF582, TBC1D5, ATG10, RAB18, ATG14, ZNF235, PHLDB2, EXD3, GSTM3, SLC25A44, CLDN4, NHLRC3, BHLHE40, ANKRD17, CHEK1, CELF1, WDR35, RASD1, EIF3M, METTL21A, ZNF556, PANK1, CLN5, TDP1, CEP63, SLC35E3, ZC3H14, MKKS, CCNB1IP1, EPB41L5, RAB29, ZNF587B, ARID1B, SDHAF4, ZNF420, SPC24, LYRM4, VTI1B, B3GAT2, ZNF682, MGAT4A, PPP2R5A, FLYWCH1, ADAMTSL1, RHBDF1, MED21, TIPIN, MGA, ZNF451, SZT2, RFC5, GPR39, TRMO, ZFAND3, CERS5, DPYSL5, NPIPB2, FASTKD2, MAST2, GNPNAT1, KHDC1, RHOBTB1, TNFRSF1B, LSM12, RAB1A, NSD1, TMEM170A, NPIPB15, PTPRZ1, MIGA1, PSMD5, EZR, IMPA1, ZNF440, INAVA, HCFC1R1, CHD7, CLDN6, HECTD3, SLC34A2, RRM2B, ADGRL3, PLIN5, GIT2, ARFGEF1, TRAPPC3, HP1BP3, ELOF1, IFNAR2, SRSF4, PML, EXOSC1, DOT1L, CHFR, REST, INPP5F, NFIL3, FAM76A, SNX21, GTF2H2, SLC40A1, COG1, COTL1, ABHD11, ZNF418, CEBPZOS, EPB41, ZNF394, LRP1B, NETO2, MRPL30, LIN28B, ATM, EPC1, MKRN2, BTBD2, TP53I3, CHST9, LSM4, ZSCAN10, B3GAT3, PFKP, CDH17, ATAD5, ERCC6, ECHDC2, GOSR2, TRIM13, ECD, NFKBIA, SLC35E1, TCOF1, RRAGC, YEATS4, WARS1, LTBP2, CTU2, VKORC1, SYCE2, SERF2, EIF4E, ATP5MC1, MLLT10, SLC25A51, CCSER2, ASF1B, KLHL4, GTF2A2, SLC25A39, ZNF550, SIGMAR1, LLPH, FAM78A, SQLE, SDCCAG8, DYNLL1, FBXL20, ATAD2, TMED2, SLC19A3, NR1D1, MRPL47, PRR11, FBXO16, TANGO2, ZNF233, BIVM, WDR33, LRRC8D, NFS1, ZPR1, ACBD6, STK38, PGCKA1, NCK2, DEPP1, U2AF1L4, ZHX1, CKAP2, ANKRD10, ASF1A, GHITM, YJU2B, EMILIN2, RMND5B, PHAX, SIRAL2, NME1-NME2, NAA25, TPST1, RPS6KA5, POLM, SLCO4A1, ZNF304, NAE1, POMK, APAF1, MIMS1, RBBP4, TRAF3IP2, CRYBG3, PPA2, CRLF3, PIK3C2A, CPT2, TBCC, PDIA6, TUBB4B, CLDN12, KATNBL1, BLTP3B, ZYG11A, PPM1F, ZNF761, LARP1, NOA1, RAD23A, HACD1, CEP70, OOEP, EIF2A, NACA, ENTPD7, SQSTM1, NCAPD3, MARCHF2, ICMT, ZNF124, DDB2, TMEM59, EEF1AKMT2, PURA, PWWP3A, RPL23A, ZNF454, MB21D2, DUSP19, SLC25A19, ARHGAP22, EXOSC4, ELP6, CYB5D2, CDK11B, RNF169, EXOG, LEPROTL1, CEP295, MELK, CFLAR, DDIT4, NICN1, EMC8, SPAG5, CWF19L1, TTF1, ZNF846, TSEN2, CIBAR1, GART, UGGT1, CENPE, DENND2B, EBPL, FNBP1, KXD1, QRICH1, HSCB, FBXW5, FAM161A, MCC, EIF3G, ZNF568, ENDOV, H2AJ, RPS13, UPB1, NR2C1, CGNL1, SLC4A1, C19orf25, ZNF260, HELB, N4BP3, DIABLO, BEAN1, MTNAP1, CARS2, ZNF701, SHROOM3, AMACR, LMBR1, PIGC, CCDC124, HNRNPH2, UST, CEACAM19, CLEC1A, SMAD5, ITSN1, FSTL1, MKI67, IST1, SLC68A1, GATAD2A, EXTL3, HNRNPM, MCMBP, CLDND1, ALMS1, ARAF, BCLAF3, CHSY1, C2orf92, IRAK1, MAGI2, HSPA9, NUP43, NME1, ZNFX1, OPTN, RPL21, GANAB, ENO1, NSUN6, ATP5MJ, STK31, ZNF415, KHDC4, LGALSL, FOXN3, ZC2HC1C, ZC3HC1, SHARPIN, ZNF329, EDRF1, METTL6, PRR14L, WWC3, MRPL42, ERCC6L, CHPF, TMEM263, PCYOX1, EHD4, AURKA, GAS2L3, OR4E2, GEMIN6, AK7, MED18, HM13, SLC16A3, CNKSR1, MMP14, VPS37A, XRN2, DIS3, HADHA, HAUS8, UNKL, NEK4, ITSN2, NOP16, TARDBP, RNF7, MBD4, PPP6C, XYLB, ARFIP2, ARL13B, DTWD1, DISP1, KIF3A, CYP11A1, ZNF281, CNNM2, ERVK3-1, NOP14, PCNT, UTP15, TSG101, ZNF75A, ANKRD11, DNAL1, DDX55, TSACC, MAP1S, TM9SF1, MKNK1, RBM4B, ST3GAL3, IMP4
Column: 42003_2022_4338_MOESM13_ESM.csv--Gene_Name
Caption: Likewise, one could also further examine the recoding edits in normal samples (Supplementary Data **9)**  Supplementary Data 9

Genes (72): PIWIL2, RBM34, PRKAR2A, SLC38A8, FNBP1, ADAMTS9, C9orf78, PSMB2, GOSR2, ZNF723, MBOAT2, SLC30A6, ABHD3, EIF3I, COA8, CHEK1, SLU7, ELP3, OSGEPL1, TNFRSF10B, EFCAB10, IFNAR2, ZNF850, PRKX, KLC1, CCDC120, MTM1, PRTG, COPA, YEATS2, NUP62, HSDL1, TOR1AIP2, LMOD3, PECR, MAEL, STPG1, DHTKD1, C16orf46, TERF2, ZNF19, ICA1L, CXCL16, IL4I1, NFATC2IP, SERINC5, CNTN5, TCTN2, SDHAF3, TRIM59, C1orf174, TTF1, DCLK2, SLC12A8, NUP58, MCOLN2, VHL, TBC1D9, ZNF525, ZNF770, ATP6V1C2, PGPEP1, SIGLEC10, TRIM45, GUCY1A2, RAB36, TMEM41A, HJURP, PTPN14, NR1H4, DENND4C, NLRP4
Column: 42003_2022_4338_MOESM10_ESM.csv--Gene_Name
Caption: group in Methods for more details revealed 107 edits on 76 genes (Supplementary Data **6)**  Supplementary Data 6

Genes (593): MRPL52, STEEP1, DENND4C, ATP6V1D, ZMYM5, ARIH2, GOSR2, CDC40, NR1H4, NDUFV3, RPP14, C15orf40, HJURP, HERPUD2, ZNF765, SUGT1, R3HDM2, CCDC27, NUP58, SVOPL, INTS7, TRIM45, ZNF587B, SYAP1, ZNF737, DYM, ARHGAP1, PECR, MED6, DESI2, DNAH3, ZNF136, QRSL1, AP3S2, EIF2AK2, MDM2, MCM4, SMURF2, CMKLR2, HTD2, LRCH3, HOMER2, TIMM10B, SCIN, CFAP92, VPS13B, ZNF552, RHPN2, MID1, CDH1, MAEL, TES, C2orf15, NIF3L1, BRI3BP, PER2, CCNYL1, FAAP24, TPTEP2-CSNK1E, PSMD5, ZNF506, ZNF529, ZNF14, MED18, TRMT2B, UGDH, EIF2S3, RNF170, MSMO1, RARS2, GRM7, CRCP, SLU7, LYRM2, TMEM41A, CD38, GNA14, ATG7, SLA2, ZNF652, DNAAF10, ZNF124, CEBPZOS, CXCL16, SSR3, FSTL4, PDGFRL, DPF3, CLDN12, TBCCD1, C16orf46, LIMA1, ADAMTS9, CRKL, PAQR7, PDE6B, ZNF850, TMEM120B, GAPVD1, PRXL2A, NSD2, COG8, TASOR, ZSCAN2, COX16, MCCC2, SERGEF, CDC6, SNAPC3, ZNF419, TP53, FGGY, ANKRD40, C22orf39, MAX, DAND5, VPS26C, GABRG3, FBXO45, CHP1, COL22A1, DNAH12, RFWD3, ODF2L, DNAI7, ZNF620, NFATC2IP, PRDM10, EEF2K, ELP3, MSH3, SLC66A1, MIXL1, ZNF397, TLCD4, ZMYM4, GUCY1A2, ESR2, ZNF738, IFNAR2, GM2A, SIGLEC10, PRELID2, POMK, CORO2A, ZC2HC1B, SLC12A8, SPAST, STK4, GSTCD, BPHL, TBC1D9, PEX2, ACAD11, FAHD1, FAM227A, RFFL, ZNF329, TRAF2, TLCD4-RWDD3, KLHL8, OTUD3, SIKE1, SLC25A32, AVEN, SLC31A1, MRPS10, ACYP2, MBOAT2, NRIP3, RAB36, CLSPN, RAB27A, CENPH, KPNA7, NLRP9, FAM120AOS, CACNA2D1, CLDN18, GINS1, CHEK1, KATNAL1, MARCHF7, MARK4, PNMA8A, RBM3, DCAF16, IL4I1, BTG4, PNO1, STPG1, MAGT1, TCF7, PCDH15, CRISPLD2, ALDH1A2, NSMCE2, SRFBP1, ZNF766, THOC3, ANK3, SMYD4, TMPO, DCP2, TAF8, TRIM6-TRIM34, KIAA1191, R3HCC1, TDRD1, SYNJ2BP-COX16, ARPIN-AP3S2, KIF4A, LMOD3, PAQR5, SERINC1, ANAPC16, TXNL4B, PPIA, IFNAR1, KCNAB1, ATP6V1C2, TOR1AIP2, INIP, COA8, CCDC163, NIP7, CNTNAP4, TARDBP, TADA2B, YES1, RAB29, SHE, CCDC120, UBIAD1, AKIP1, COQ10B, ZNF662, EPB41L4A, SFR1, NLRP4, PDE1A, C1orf210, LNPK, DMAC2L, ADCY3, ZNF160, KRABD1, SELENON, MOB3A, ZNF426, MRTO4, MRPL44, HSCB, SEC61A1, ABCB4, RABIF, BAIAP2, SIRAL2, EHBP1, MDM4, ZNF530, STOM, KLC1, TMEM268, SNX15, C9orf78, ADAM19, SLC9A3, NDRG3, PIK3C2A, PLEKHG1, BPNT1, TUBA1C, CWF19L1, METTL21A, NUDT15, GGCX, LIMD1, BCL10, RIGI, CUX2, TUBGCP4, SYNJ2BP, CPSF2, AHRR, ANKRD6, DLGAP5, CCBE1, DSN1, ALOX15, XRCC2, CFAP299, SIN3A, XTBD1, DCDC2, NUP43, PCSK5, POLR1E, KCTD10, LSM11, TFR2, RSU1, CRIPTO, HBP1, CTSB, KLHL11, BAG5, MYADM, DCHS2, SLC38A8, CRYGS, MISO1, PPID, EFCAB10, MTMR1, CCDC97, CNDP2, TTC17, ACSS3, CYB5B, TMEM41B, RDH10, ERI2, OTUD7B, TERF2, AKIRIN1, NOSTRIN, COMMD2, PAFAH1B2, PIGBOS1, CLCN3, PTPN14, IL17RA, RHNO1, BRDT, GFPT1, CRLF3, PFKP, GRHPR, HACD2, CENPL, WIPF2, ORC6, SEPTIN11, EXD3, DBT, DCUN1D3, WDR76, GMCL1, CTNNA3, PNLDC1, FANCD2, PHEX, SUV39H2, PIKFYVE, HOMER1, ZNF814, MICAL1, TENT2, OGFOD1, NANOS1, FAM161B, EMILIN2, PIGU, POLR1B, ARL16, TRIM59, HILPDA, TIPIN, ATOX1, TMEM184C, SEC16A, MANSC1, VHL, GPLD1, GNS, IMMP1L, ZNF562, ASB8, C12orf43, MPHOSPH8, NTN4, ABHD17B, PPP2R1B, FOXJ3, TPMT, ZNF570, PAIP2, NR6A1, COQ7, ZCCHC4, PUM2, REC114, PRPF4, ZNF526, SHCBP1, TTF1, ANKRD40CL, GTF2E1, MTRFR, CATSPERG, MEGF10, FAM117B, FSTL5, TCFL5, FRMD3, EOGT, DDX10, KATNB1, STX16, PEBP4, IRAK2, STX2, C3orf49, VPS4B, GOLGA3, STX12, RBM48, PDCD7, ZNF835, IVD, DHTKD1, PDF, PGAM5, GINM1, CUBN, KIAA1328, CSTF1, YME1L1, SPMIP5, LRRC8E, EP300, DUSP18, NUP62, NUB1, PLS1, IDH2, DOP1B, GSR, MGRN1, GSAP, TGFBRAP1, IFT22, RSL1D1, ATL3, ZNF880, SCAI, RAD1, NCBP2, JPT2, SERINC3, COPA, FAM177A1, BRCA2, CASP6, KPNA6, SWAP70, C1orf174, SMIM14, LRRC47, HSDL1, ZNF773, KRIT1, MICAL3, TCTN2, GCNT3, GJC1, SLC30A4, ZYG11A, RIMBP2, SYT17, SLC12A2, ZNF587, AURKA, ZNF772, UBXN2A, ADCY9, KIAA0930, GNAI3, SDE2, USP14, CCDC137, OVCH1, RBSN, PRKX, LCORL, CDC27, TMED4, PRKAR2A, TUBD1, CCZ1B, PIWIL2, ZNF93, NABP2, CIRSR, PAICS, UPK3BL1, ZNF280C, CLCN5, ABHD3, PIK3C2B, INPP5B, ZBTB43, TDP1, PIAS2, BLOC1S3, SNAP23, MRPL30, ZBTB24, LTO1, TARS2, APAF1, SLC3A1, EXOSC6, GCLM, ZNF677, NOCT, ATAD5, RABEP1, GNB4, PLIN5, UTP11, RFC2, TRIM6, LARP7, EYA2, DCUN1D5, PSMB2, BORCS5, FBXO27, CEP43, YEATS2, CRTAP, SYT2, ATF7IP2, RAB21, SDHAF3, THUMPD3, YIPF5, ADAT1, LRATD2, PTK2B, S100PBP, SEC22A, GTPBP10, FAM184B, LOXHD1, METTL8, RMND1, ZNF468, FNBP1, PDPN, AUNIP, IFT54, DDOST, SAMHD1, ZNF548, STIL, C5AR1, CAPN12, CNTN5, SRSF10, DUSP19, ARCN1, DISP1, ICA1L, PIWIL3, RNASEH1, GAS7, ALMS1, ZNF44, EIF3I, KNL1, PGPEP1, ZNF19, SPTLC1, ZNF28, TSEN2, THSD4, FBXW12, MEF2A, ZNF549, INPP4B, GRWD1, PRUNE2, FAM135B, FCF1, SKP2, EML6, CLPX, EMC3, WDR82, RBBP5
Column: 42003_2022_4338_MOESM26_ESM.csv--Gene_Name; 42003_2022_4338_MOESM25_ESM.csv--Gene_Name
Caption: Supplementary Data 22

Paper: PMC9772385
